Paper: PMC12976558
Gene lists read by software from the paper's tables and supplementary files (Rummagene). Names were converted to human gene symbols, whatever the organism studied; row order is not kept.

Column: mmc1.xlsx-Supplementary_Table_5-Supplementary_Table_5_SuSiE_and_FINEMAP_posterior_probabilities_for_candidate_causal_variants_at_genome_wide_significant_loci
Genes (17): TCF4 BSN NLGN1 ANAPC4 PURG PHF2 MDGA2 SP9 NOL4L TMEM106B DCC DRD2 POU6F2 VPS33B SEMA6D FOXP2 MAML3
